Paper: PMC10257194 (part 2 of 2)
Gene lists read by software from the paper's tables and supplementary files (Rummagene). Names were converted to human gene symbols, whatever the organism studied; row order is not kept.

Column: mmc3.xlsx-60_min_DDA_maxquant-Gene_names
Caption: Multimedia component 3
Genes (2341): RUVBL1 PRUNE1 AFG3L2 PLIN3 AK1 COX5B FASN ISOC1 PRKACA EIF2S2 ABHD12 MLC1 CLTC LIMA1 F13B CA2 BID CTTN SNTB1 LMNA FARSB NIT2 PCK2 APMAP HLA-A PLIN4 NEK9 SSR4 TPP1 MAN2A2 FGFR1OP2 ITGB3 CCDC185 PDCD6IP GBE1 SH3BGRL3 P4HB ALDH6A1 TMX1 RASA1 MYL4 ANK1 SERPING1 GUCY1A1 CUTA PPP3R1 KALRN DOCK10 GLRX3 GP5 FIS1 ALG3 CLIP1 NHLRC2 GNAZ EEF1G VPS41 METAP1 STAT1 PIP4P2 SAV1 HINT2 PSMC1 PRDX5 SERPINE1 HSPA4 C8A MPI ARHGEF7 APPL1 LNPEP C1orf56 SRPRB STRN3 VCPIP1 LDLR CAST SEC11A LANCL1 LRPPRC RETREG3 IDH3G ACP1 SHOC2 ANXA5 ANXA4 KCNIP3 MYCBP TMEM87B OGDH SERPINH1 GCDH GNA13 DERL2 NCEH1 SLC25A20 SLC25A46 ATP6V1G1 NID2 FCGR2A SRC NAP1L4 DSC1 ATP5PF CARD19 PPP2R5D GRK6 SPAST PRKAR2B MAP3K5 VKORC1L1 COPS5 VIM FSIP2 TPD52L2 VPS33A PRDX2 CD58 LGALS1 AP1M1 CELF2 CPNE3 TMEM165 GORASP2 EPHX2 STK3 VPS11 MGAT4B LPA NDUFS8 PCSK6 SLC25A11 MAGED2 DUSP22 RPL12 ECM1 ABHD10 CEP170 TSPO PON1 VPS16 ASAH1 GSS PSMC6 ACSL3 MACF1 DYNLL2 TIMM44 SYAP1 GRAP2 CPB2 STX17 KPNB1 STK26 CLEC11A MYH10 LTC4S WDR44 LY6G6F RAB5A GLOD4 VTA1 BLOC1S3 DCTN6 TFG CASP3 KCNK6 ACBD3 ATL1 KPNA3 SLC18A2 CEP131 YWHAZ TECPR1 PRRC2C PDE5A STK4 AUP1 MOB2 RAB6C FHIP2A TRIM22 FTH1 ETFA TAP2 ATP6V1B2 VWF G3BP2 MSN ESYT2 SLFN14 SERPINA1 AHNAK FKBP5 TTLL12 PPA2 STEAP3 TMX4 FHOD1 LGALS8 CFL1 UBR4 HSPA8 PAICS RTCB ECPAS ATP6V1A ACTR3 LAMP1 DNPEP EIF2B3 BABAM1 KRT1 COPS4 MSRA NSF LRRC57 MPST TMPPE ROGDI FCN2 CSE1L LYSMD3 AIMP1 PRKAR2A MICU1 NARS1 CHCHD3 ANGPTL6 SLC25A12 GANAB ARCN1 EIF4G1 MLKL EIF3M MAP4 SDHA CAVIN2 FDXR NPLOC4 GPX4 KLKB1 HLA-B PNKD MBLAC2 RPS7 ORAI1 SLAIN2 RGCC RPS6KA3 PIGR ITIH1 ACTR1B STRN4 LGALSL INPP5K CHAD AHCY TKFC TIMP1 EIF5B FGFBP2 TSPAN32 TBK1 DAZAP1 NPNT ANKRD13A SPNS1 TP53I3 TOLLIP NUDC SLC4A1 YWHAE NUBP2 STK38 BANK1 PRDX4 EIF2S1 TRAPPC3 ZMPSTE24 TTC27 YARS1 BSG ARAP1 XPO7 CNN2 ACTR1A GSR ACAD9 CD68 NUTF2 SELL ROCK1 RIC8A EIF3E LYPLA2 PSMB4 RBBP8NL SNX4 LDLRAP1 TOMM40 SRPRA SNX9 DARS2 HINT3 TRAF6 TTYH3 EIF2A PTPRA PSMD6 CLINT1 SNX6 CYB5R3 STX12 LAMP2 MTSS1 TXNDC17 VPS25 SNX25 ABRACL LAMTOR3 C2CD2L TBC1D13 ATP6V0D1 NIPSNAP3A S100A9 PPIA UBE2J1 WDFY1 ITGA6 PCSK9 GNB1 TMED4 NEDD1 MYH14 RNH1 SHBG SUCLG2 BZW1 RAB4A PCBP3 PPP2R1A CCT3 EML3 GYPA MBP HADHA CAPZA1 ZZEF1 CDC42SE2 TMOD3 PDGFC MYL6 DCD OAZ1 ACOT7 DHX29 TBXAS1 FARSA ECI1 RELCH JCHAIN TSC22D4 HACD4 YIF1B GOLPH3 RBM8A TMED5 SFXN1 HSDL1 ASL PSMD9 TSN STX4 FCN3 CPNE1 STX5 OSBPL8 AARS1 SERINC3 PTTG1IP TAGLN2 ACSL5 NPEPPS ASAP1 ARL8B LTA4H EHD1 RBPMS2 DYNC1LI1 VEGFC HLA-G DPP7 EIF3F APRT CD40 CD36 EHBP1L1 NDUFA3 PDLIM1 AK3 ARHGEF1 TBC1D15 SIGLEC16 PPP2CA WDR1 LAMA4 GSDMD CD109 GART C4BPA CLTA CNST PDIA5 APOA1 EIF4G2 ITGAV SERPINF2 ODR4 MOGS ANXA7 XPNPEP1 CD226 SCYL1 CDC42 FES APOC3 LAP3 PTDSS2 ESAM LRRC47 DSTN DDRGK1 CCN2 HSP90AB1 MYL9 ACOT9 MFN2 TST SMIM1 USP5 PPIE PYGL COMMD9 PKHD1L1 PACS2 ELMO1 GIT1 COX7A2 APOE DYNC1H1 DPM1 FGB HECTD3 MESD EXOC6B OXR1 SYNCRIP DOK3 TMEM9 DNM1L CARS1 HERC4 LMAN2 CMIP ARHGDIA ANG SPP1 NEDD8 LST1 PIK3R6 A1BG HSD17B12 SKP1 FRMD4B TRIM4 RHBDD1 LAMTOR2 RAB6B VPS26B TJP2 SLC9A1 MBOAT2 EIF4A2 MRI1 FABP5 FKBP1A CLASP1 PSMB3 PSMA2 PIP5K1C SEC62 GSTK1 ZNF891 MGST3 PPP6R1 NCSTN RTCA SLMAP CD5L TGOLN2 ITPR2 EXOC3 RGS10 SPON1 PFDN2 HRG TMX3 MRPL12 VPS13A SCPEP1 SCCPDH CHMP3 COX5A LAMTOR5 S100A8 DOCK5 AHCYL1 PDIA6 DAB2 TOMM34 SLC6A4 LDHB TM6SF1 SMIM11 FERMT3 PTPRC PEPD PGAM1 SLA2 ACAA1 EMILIN1 DMAC2L COPB2 GP1BB JUP DYNLL1 SLIT1 PON3 BET1L CDV3 ARPC3 PDGFB DECR1 NDUFA10 CD47 PITRM1 ETHE1 MAP1A STX6 PPIB TMEM163 CCT5 EGF PDHB TSPAN14 GNB5 BPIFB1 PF4 KIF13B DYNLT3 JAK2 F2 GRK5 ARMCX3 C1orf198 PSME1 IPO7 IMPDH2 IGFBP3 BSDC1 APOL1 LSM3 TAP1 CASP4 LZIC ETF1 SAMM50 WIPI1 DLST CORO1A RBCK1 SLIRP NLRX1 FXN TAOK1 STT3B CDC42BPB PECAM1 ALDOC FAM177A1 FAM241A STX7 DNAJC13 UTRN MYCT1 NID1 MTCH1 VPS37A PPP2R5E COMT SHMT2 ITSN2 PRDX6 ACAA2 PLCB3 MMRN1 VAMP8 GLRX ITPKB ANTXR1 AHSA1 EXOC2 ITGB5 RHOF PIN1 PSMA6 ATP6V0A1 RAB1A MKNK1 PSMD8 PITHD1 COTL1 TXNDC9 ASPH PPM1A AGA GET4 ITPR1 YTHDC2 MICALL1 HGFAC ATP5ME RENBP HEBP2 ITIH3 TSPAN33 SLC37A1 PARD3 CC2D1A FYN DGKG UBL4A SACM1L AP2S1 NBEAL2 VPS4A SDF2L1 STXBP2 HLA-E ACO2 MPRIP JAK1 QSOX1 STT3A APCS PDIA4 OXSR1 CYB5B COX4I1 PROS1 DHRS7 NIT1 NDUFA9 PCMT1 TARS1 FAM174A MMGT1 ATAD1 IHH FHL1 SLC44A1 SAR1B KRT10 LAMA5 HLA-C ERBIN FAM120A ACLY MT-ATP6 STOM PIK3R1 RASA3 HTRA1 BDNF RASGRP2 GOLIM4 PLCG2 BLVRA ANXA11 EMC8 CAMK1 ILK PFDN5 CDSN NT5C3A SERPINE2 PANX1 CLDN5 UBA1 KRTDAP PPP6R2 ITGB1 BOLA2 KIF2A HUWE1 H4C1 UBAP2L DNAJC10 TMED8 CS SYNE1 HSPE1 CPT2 GNG5 MINDY1 WAS COPS7A SLK PRRC2A UBA7 CD59 SLC35D3 PCYOX1L HK1 CKAP5 RDH13 PIEZO1 GMPPA GLS F9 HSD17B11 ENSA GTPBP1 WBP2 TOMM22 DERA NDUFB6 MIGA2 FAF2 C5 SERPINA10 OCIAD1 BORCS8 PANK2 RABL6 UBXN6 BLMH ADH4 BDH1 AP2A1 ITIH2 RER1 ARPC5L C1R NUDT5 GMFG RBL1 VPS52 SLC6A6 PDGFD PF4V1 TTC1 NUMB C2CD5 VAV1 CD55 KLC1 AP2B1 GNA15 PIN4 RAB5C IER3IP1 NME1 ENDOD1 GIGYF2 UQCRC2 PDP1 PIK3CB SOD1 VTN NDUFA7 GSK3B SLC9A9 PHPT1 ADGRG6 UBE2L3 PNMA2 RAC2 TXNL1 NCKIPSD COL18A1 PSMB8 ABCC4 UQCR11 LAMC1 SQOR MAP2K3 DLAT DOK2 EIF3J LASP1 RNASEL SCFD2 BAG6 TMEM109 PPP1R12C MARK2 RAB27B EEF2 ATP6V1E1 ROCK2 APOF DNAJA2 RAB18 GBA2 EXOC3L4 TALDO1 PROC KCNAB2 AKR1A1 NDUFB9 RIN3 VPS35 PFKL UROD SEL1L ARHGAP21 CCDC9 TMBIM1 ACSS2 RFLNB PSMD13 ATP5MG RUVBL2 ECE1 COPZ1 RAB10 AP3M1 VCL NDUFA5 PTGES3 RO60 HDLBP CLIP2 C4BPB CP PTPN6 CAPZB ZYX SUCLA2 MCTS1 APOM RNASE1 PEAR1 INPP4B STRIP2 ARHGAP17 C1QBP STX11 TMT1A ARPC5 RPLP2 C19orf25 LCP2 ALDH18A1 C4A MAPRE1 GP6 DNM2 PPP2CB GPLD1 DUSP3 MPDU1 PFDN6 UPF2 CASP6 TMEM167A PSMA5 ALB SLC33A1 CRAT MLEC BPNT2 GNB2 FLOT2 VAMP2 HNRNPA2B1 OLFML2A ARF6 RAB32 STAM2 APOA2 HDGF BIRC6 TPM1 ACVR1 RANBP1 ERP44 NDUFB11 CLCN3 PRPS1 CUL2 STXBP3 KPNA4 WASF2 AKR7A2 ADH5 CDC50A PDCD10 GOLGA5 NDUFS1 EIF3A SNX17 PTPN18 ABCC3 CCDC88A TBC1D10B EPRS1 TUBA1B PRPSAP1 TMEM222 SERPINA3 KRT9 RHOC GAPDH PLAT OTULIN MT-ND2 ASMTL CRACD YWHAH NDUFA1 SPP2 ARPC4 PEBP1 ARHGAP15 SCGB3A2 CTPS2 ATP13A1 PPBP ZFAND2B CLCA1 NDUFA13 PDCD6 KGD4 AMPD2 ITIH4 MAP2K1 PPP6R3 NDUFS5 BICD2 ADSL ACADSB VARS1 TUBB8 PFKP EPB41 PSTPIP2 LYPLAL1 TWF1 NAA15 C9 GOLT1B SNCA VAPB SLC16A3 GATD1 SPINK5 CYB5A SERPIND1 CYRIB IMPA1 RGS18 RAP1GDS1 SLC25A15 RABEP2 TEX264 LRRC32 ARHGAP45 SIRT2 GPSM3 ATP5PD COA3 TSPAN9 TUBA1C DNAJC5 PPP2R5A ANGPTL3 ITPA NAGK PITPNM2 ME2 HYCC1 LECT2 LMF1 CACYBP LMF2 AGPAT3 RPN2 BNIP2 LPCAT3 CALU CTNND1 PIP4K2A NCKAP1 ATP5MF CD99L2 SGTA PHB1 ACADM SLC25A1 RAB38 KDELR2 PON2 PHB2 CTSB APOH PLCB4 TPP2 CAPN1 SPTA1 ADD1 VIL1 TRIP6 PLGRKT TDRP UGP2 C19orf33 ACSS1 SYPL1 HM13 KRT14 ABHD14B CFD SVIP GPI CAP1 F5 CANX RAB11A SCFD1 SCYL2 TAPBP RAB31 RAPGEF2 TRIP10 ARR3 GRIPAP1 COPS8 DNAJC16 CLEC3B STUM DIPK2A UBE2V1 NAGA C1QB RNF213 THBS4 MARCKS MT-ND1 VDAC1 TMSB10 HIKESHI RNF31 NEXN HIBCH NRGN PDIA3 FAM234A ABCB6 NUCB1 BRK1 NECTIN2 TARDBP UBE2O RHOG RTRAF PSMD2 GPX3 SERPINA5 SLC2A1 B4GALT5 WDR37 AP1B1 CLTB MOB4 PTK2 EMC7 FABP1 CFHR2 FUT8 PLXNB3 TAB1 TUBB6 PROSER2 PAIP1 ELOVL7 SEC22B VPS45 MVP ACO1 GDI1 LONP1 COPS7B HBA1 KDSR MEMO1 PAPSS1 HOOK3 SELENOP RELN HYOU1 IQGAP2 ECI2 MICAL1 LRRC59 GCSAML ATE1 BCL2L1 DMTN AKT2 UFD1 PACS1 UGGT1 STAMBP CD46 NDUFS4 ADRA2A PTPN23 SNX1 NDUFB10 C6orf47 GSN IRAG1 AP3D1 CFP NFKB1 ABLIM3 CLU NAPA FAM20B COPS3 DSC3 TPD52 TRIOBP HSD17B4 LGALS3BP ARHGAP1 EIF2B4 EEF1D SMTN ABCE1 EIF2AK2 IRAG2 DENND2C TTN HACD3 ACAP1 SERPINA4 GPD2 NDUFA11 LSS PAFAH1B1 PPFIA1 SCGB3A1 MYLK YWHAQ NDUFA2 RFXANK TESC TOR4A IDH2 SNAP29 GNG11 TRIM5 TOMM70 PRKCB HABP2 CHST12 GCN1 PGRMC1 PFDN4 CARMIL1 SZRD1 CMTM3 ACTBL2 CNDP2 GALK1 PPP1R11 NDUFV1 MPL CAPZA2 ATP11B GAK GRHPR PPID MCCC2 KRT16 CD63 AGPS RAP1A MYO5A ANTXR2 ITGA2B GTPBP2 C3 TMEM256 SRGN SKAP2 ITGB6 OXCT1 APOA5 SHPK WARS1 CMPK1 UQCRB YWHAB FERMT1 CORO1C SPAG9 INPP5D TMED1 PRKD2 AKAP19 UBASH3B LYZ PSMD12 FN1 PA2G4 UMPS EPDR1 PPCDC CMTM6 VPS37B EEF1B2 PNPLA8 BIN2 TMEM14C GSTO1 RPA1 MAPK14 DAAM1 MAPK1 ARHGAP18 CD37 ARHGEF6 CEPT1 PRAF2 TPM3 LIMD1 SCAMP2 ANKRD45 DNAJC1 DIABLO SVIL CPOX LYN TBC1D32 OTUB1 PPP1R7 MPC2 RTN4 AVEN CHID1 REPS2 CAT CLEC2L SARS2 ANOS1 RAB7A SELENOT QDPR RAB34 CNOT1 APPL2 CCR4 CRELD1 TM9SF2 LPCAT1 CDK5RAP3 C1QA PCCB BCAT2 NFU1 GAS2L1 PLA2G7 GUCY1B1 PSPH GOSR2 SMAP2 NRBP1 HINT1 PCBP2 CDC37 STOML2 ATAD3A RPS21 NCK1 LUM IBA57 TLN2 ASAP2 TUBA4A NDUFS7 PSMA1 FKBP2 UXS1 RTN2 CCT8 RAB3A COPS2 PLAA MTX2 YKT6 BCAP29 PTBP1 HSPA5 SAA4 ITPR3 INPP5B AGAP2 TDRD5 TUBA8 LRRFIP1 MASP2 CBL F11 CCT6A IARS1 SH3BP1 CXCL12 PFDN1 LALBA ACADS NDUFS3 VPS18 LRBA MAPRE2 DOK1 F11R TXN2 CCL18 DAG1 PARVB TXN PYM1 DDX1 HMGB1 TMED10 UBE2F ELOC PLXNA4 DOCK8 TREML1 IKBKB TBC1D9B RAB6A YIPF5 BET1 ISOC2 VPS13C BICRA ORM1 CRLF3 ALG5 CERS2 ANO10 PRKG1 ST3GAL6 CFHR1 GOT2 NSDHL MADCAM1 CIRBP PCNP MAOB STON2 DNM1 EBP CMTM5 MTM1 CTSA MGST2 DCTN4 EIF3H RBM12 ABHD11 COPB1 PSMB1 APOOL MYO18A MDH2 GOSR1 GUSB PTPN1 GOLGA2 ITM2B RRBP1 CSRP1 ETFB SAMD14 APOC2 S100A4 CALCOCO1 ATP5F1B VDAC3 PDE3A DNAJA1 RNF39 VKORC1 PRKACB VAMP7 ADAM9 C1S RIPOR3 ARFGAP1 AIFM1 SNAP23 G3BP1 SNAPIN ACTN4 GRB2 RALB GNG7 ARAF LAMTOR1 PNP CETP F2R VAPA UBE2K MTSS2 RAD23B IGFBP4 GBF1 SERPINB1 ERGIC1 TUBGCP2 TBCA ANGPT1 UBE2H NDUFB4 SERPINB9 IGFBP2 HNRNPR TMCC2 JMY USO1 COX20 SLC44A2 ATP6AP2 MTHFD1 PLEC PCBP1 CTPS1 CDS2 PLA2G2A AIMP2 CHMP5 PCCA STXBP1 KRT13 KSR1 DBI DBN1 GGH HADHB NSFL1C TRIQK ATP2A3 ARHGAP4 TUBGCP4 CYCS FXR1 PLEKHO2 CFAP251 INPP5A TIPRL LMAN1 SAA1 RAB2B PSME2 IKBKG STXBP5 AGFG1 FNBP1L ADAM10 TUBGCP6 TRIM25 DNAJB11 CAD DLG3 RPS12 UNC45A TIMM9 ARHGAP35 F8A1 SLC27A4 AIP AHSG SPTB SUGT1 MYO1C BCKDK STAT3 CAPNS1 SPECC1 PGD CAB39 USP47 CNPY3 EIF3D HBD CCT2 REEP3 MT-ATP8 HMGCL SNX12 BANF1 LSM1 ATAD3B CYB5R1 RAB37 DCTD NCK2 TGFB1I1 SYNE2 IST1 AASDHPPT PRKCA DTX3L RTN3 ARL6IP5 UBA3 JAK3 ARL8A PSMC5 PSMD1 NAP1L1 TRAM1 TMEM40 CD84 RAB33A RHEB TRAP1 DCXR G6PD PSMA3 GYG1 COLEC11 C4B RAP1B TXNDC5 RAB3C TNPO1 ATP2A2 TUBAL3 GSPT2 ACADVL PGAM5 TGFB1 AP2A2 EPS15L1 RAN ENO1 SERPINB6 TTR HADH ATP8A1 DOCK11 TNIK TPI1 GDI2 CFH CSNK2A2 CNPY2 MCCC1 HSPD1 SLC35E1 HNRNPK MTDH EXOC4 VDAC2 SKIC3 PDLIM5 SOD2 RAB21 NFKB2 PPP1CB EXOC1 SDHC ZFYVE19 PRDX1 ICAM1 PARK7 INF2 PTPA CUL3 ATP5F1A DCTN1 KTN1 SERBP1 POTEJ DOCK7 ARPC2 MGLL BAX CHCHD4 EIF3I BZW2 PTK2B MCU ATP5PO ARHGEF12 SNX2 C1QC HRNR SPTBN1 UBXN1 PAFAH1B2 TMEM245 DDB1 MTOR COX6A1 CORO1B TC2N RAB5B PLXNB2 SMS CAMP DBNL APOC1 METAP2 ESYT1 RAB35 SPN RECK UCHL5 MTPN SPTLC1 ARHGDIB MFF TPT1 ACSL4 CLEC1B NDUFA8 CFHR5 ECH1 SMDT1 SPTAN1 RTN1 IVD EFEMP1 SIAE CCS SORT1 SLC35A4 OIT3 HCLS1 DENND3 PLP2 HS2ST1 IRAK4 PDK1 ZNF32 SYNJ2BP GYS1 LRCH4 LCP1 COPG1 SH3BGRL RAB11FIP3 GLB1 HECTD4 TPM4 ATP2C1 GSPT1 CIAPIN1 UBE2G2 CNP PLG PSMC4 SLC4A2 EML4 UBE2V2 PDLIM7 GLO1 DLG1 LPP TRIM58 PLCB2 CALHM5 TARS3 FLNC ARHGAP6 GCLM TACC1 LTF TM9SF3 PSMB2 NHEJ1 ORMDL3 ACAT2 EMC1 TMEM33 DAD1 TWF2 WIPF1 PLEK FADD TIMM50 MAN1A1 SUCLG1 SLC25A24 TMEM258 PCOLCE2 TRIM65 FHIP2B BLOC1S6 CTSC RAD23A PPP1R9B PPA1 HARS1 FGA PSMD7 TMEM63B ACTB NAE1 IGFBP5 HPX RAP1GAP2 VMA21 EIF3G FMO5 RNF5 VBP1 NDUFA12 HBB ACTR10 PDXDC1 IARS2 BLZF1 TANGO2 CCDC47 GOLGA3 IDH1 IGFBP7 KIAA0513 AP2M1 PURA HACL2 DLD HBS1L DAPP1 COASY MTMR12 TCP1 CISD2 AHCYL2 MT-CO2 STMN1 PPP1CA KRT5 KNG1 SFXN3 ACOX1 COXFA4 CNDP1 OSTC TAOK3 HSPA9 ATP6V0A2 FAM162A TMSB4X ACP2 MTX1 A2M PSMC2 DIAPH1 PAK2 MPO USP7 FGD3 ARHGAP25 SEC31A ALDH16A1 ABHD16A RRAS STK39 CAMK2G ADCY6 EMD CLPTM1 SH3GLB1 HDHD2 THBS1 UPF1 SRI DPYSL2 NMT1 HIBADH PSMB9 SEC23IP NHERF1 NDUFB1 GALNT1 ARPP19 STK24 TUFM MYH9 SPARC TOR1AIP2 STX16 AGTRAP UQCRH ABCF1 CPT1A SLC3A2 SELP STRAP DDOST ACTN1 APOA4 C1orf116 CTSD FKBP3 RAB8B LYPLA1 ACTG1 IL6ST ARF4 PIP4K2C HNRNPA3 MBIP NPTN ILF3 ECHS1 MAVS SLC25A3 MGP EXOC7 DSP PRG4 ATP6V0C EFR3A IGFALS EHD3 STRN BCL2L13 ZW10 HDAC6 UNC13D PREB SHARPIN SCAMP3 RDX RIT1 VPS33B GALNT2 PACSIN2 FECH ACAT1 RARRES2 GAPVD1 ALOX12 PTPN12 ZNF185 SEC16A MYADM VAMP3 IGF2BP2 CCL5 ABI1 SPCS3 TRAF2 PRKAA1 SERPINA7 ARSA DTD1 AMBP HTT CAND1 DNASE1L1 HMOX2 MIF RALA PRKCSH ESD UQCRC1 VAMP5 ALAD COL6A2 YIPF6 ARFGEF1 CFB PLEKHF2 CDH1 TOM1L2 ARHGEF2 PSAP RAE1 NAPG GNAQ PI4KA ABTB3 ATP5F1C VCP CD14 WASHC5 KRT2 SERPINC1 ZC3HAV1L NDUFA6 MAP3K7 RAB3GAP1 PRPSAP2 TAPT1 TBC1D5 GRPEL1 BCAP31 DENR PRKAG1 ATP5MK RPS2 INHBC DCTN3 ATP1A1 ANPEP CBR1 ADPGK OSTF1 EPB42 ATP5F1D NCLN NBAS CA13 TKT CCT7 TMEM43 PTP4A2 ALDOA RAB2A PDHA1 NEK7 LBR PDAP1 SSR1 FLII MYO9B EIF3L LHFPL2 HSP90AA1 SSBP1 AFM LRRC7 GRN AP3S1 HSPB1 LDHA BAK1 P2RX1 CD82 CYC1 CCT4 ARF5 RAB30 LAMTOR4 SND1 RNF11 GCA MPP1 TMED7 RABEP1 SEC61G REEP5 TUBB DNAJC3 PLTP CLIC1 EVA1B ARRB1 VPS4B PTGS1 LGMN GNAI2 HDHD3 STIP1 ATIC LBP COX6B1 TXNRD1 MMUT EMC3 RAB13 GNB4 NAXE COX17 STIM1 COQ9 LTBP1 GC RP2 NAPRT RABGAP1 F13A1 DTYMK MTAP NDUFS2 PPP1CC DARS1 DSG1 FLG2 UFL1 PLS3 HSD17B10 FLNA RPN1 USP15 TMED9 OLA1 NUBP1 ERP29 NNT SLC38A12 CFI CHMP4A RGS6 FN3K SERPINF1 VSIR PCOLCE SCP2 OLFML3 PPP1R3E RUNDC3A MADD MAPKAPK3 ITGA2 PYGB SEC24C PPP1R12A NDUFB3 BORCS6 TPST2 HGS MAP1S ERAP1 KATNAL2 ASPN NDUFAB1 VPS28 EEA1 FKBP15 CD2AP APOD ENO2 RAB8A EML2 HYPK TNFAIP8 RAB3GAP2 PRTFDC1 GPX1 MICALL2 ICAM2 PTPRJ RPSA IMMT TM9SF4 STK10 PSMD11 ANO6 ATP1B3 HSP90B1 TIMM10B RILPL2 HPRT1 PCYOX1 LARS1 RFTN1 NDUFV2 SPCS1 EIF3K TBCB AP3B1 ABCD1 LXN YWHAG TBCD EIF4A1 HPSE IPO5 DDX6 HP PPP1R14A ST6GAL1 PAWR SEC61B RBP4 CLIC4 FYB1 ATL3 NCKAP1L EIF4H CARS2 GSTP1 CALD1 CZIB ATG7 PRDX3 COL6A1 ATP5PB YES1 CASS4 CRIP1 EPS15 VWA5A WASF3 AZGP1 NIBAN1 ALDH5A1 ATL2 CSK KANK2 GP9 KIF5B TSPAN15 PRNP OSBP NT5C2 NUCB2 ARFGEF2 APLP2 APP CHMP6 ITGA5 IGF2BP3 FH GP1BA PPM1F UACA ACTR2 PRPS2 UQCR10 NACA TYMP PAPSS2 PGLS NDUFB8 CYFIP1 CTDSPL EIF4E COPE EHD4 RALBP1 PNPLA6 PGK1 RIMOC1 RDH11 PKP2 LAT RUFY1 SPCS2 UFC1 GET3 ADD3 NIPSNAP2 SH3GLB2 OPA1 CSNK2B BTK CDIPT C8B APOLD1 INPPL1 ANKS1A MMAB TXNDC12 TUBB1 RARS1 KARS1 RSU1 TNS1 COL6A3 COPA ZC3HAV1 PMVK TGFBI B2M SEC13 CD9 AK2 VTI1B ATP6V1C1 COX6C FHL2 PLA2G4A EDF1 RAP2B RAB14 ABCD3 LCAT NDUFV3 IGF2 SLC25A5 PTPN11 PPP6C SAR1A HPR PFN1 PSMD10 M6PR TSLIG3A EFNB1 FGG DLGAP4 SAA2 MTCH2 JAM3 RAB11B FYCO1 SH3BGRL2 LRRFIP2 APOC4 ARPC1B PIP4P1 AGT PRKCQ ORM2 XPO1 DUT PRKCD PSMD3 DNM3 SBDS USP24 DPP3 CHMP4B CCNY IGF1 LETM1 TF CALR TFPI ITPRID2 LIMS1 TSG101 PKM KPRP PPIF FRMD8 EIF5 PSMD5 PGP CD99 GHDC TSKU CDC37L1 VPS29 AP1G1 VASP LRRC8D PGM2 MAP1B GLIPR2 UBXN4 ALDH4A1 ANXA3 SCARF1 BASP1 SURF4 TRPC6 DBT HPS1 F12 SYTL4 F2RL3 ARHGAP10 ANKRD28 CRKL PRKAR1A BROX DGAT1 TMED2 SNX3 CD69 HPCAL1 OPTN PPOX MYO1G NME2 FAH SCAMP1 CNBP CPN1 KCMF1 MAPKAPK2 SDHB APEH PGRMC2 MYCBP2 ELOB GOLGB1 TLN1 PGM1 IDH3A SETD2 PGLYRP2 PEX14 USP14 FLOT1 DCTN2 MDH1 TFRC RHOA SYK PSMD4 SUCNR1 EIF3B MANF TIMP3 PFKM TMEM63A GSTZ1 COPS6 TACC3 TTC7B EIF4G3 APOB OCRL SLPI SUSD1 GSK3A COL1A2 GMPR PSMC3 FDPS NGLY1 ADAMDEC1
